Paper: PMC9345846 (part 2 of 3)
Source: Rummagene, which extracts columns of genes from supplementary tables. Genes are given as human symbols even where the study used another organism, and not in the table's order.

Column: 125_2022_5718_MOESM2_ESM.xlsx-ESM_Table_3-Unnamed_7
Caption: from each donor batch were used to assess islet quality by profiling expression of **1**  (XLSX 399 kb)
Genes (2199): EDN3, ASAH1, RPLP1, CCL3L1, IL1RN, PPP1R18, LGALS1, EMC10, SLK, LSM5, TACSTD2, PLP2, TINAGL1, ADH5, HDDC2, SLC16A3, GPRC5B, TARS1, RPL36, LACC1, GOLM1, PAWR, GSTP1, RPS12, XBP1, TFF3, SERPINB2, ARHGAP18, MAP3K8, CXCR4, RBMS1, ITGB8, GSTA1, CCDC85B, SPTAN1, MARCKSL1, SGIP1, SOX9, FABP5, DKC1, RILPL2, MPP1, FAM107B, TUBB, MUC1, HDAC1, CD2AP, CORO1A, PSMB5, CYP1B1, GLMP, SDS, PRELID1, ELK3, PRSS2, C2CD4A, FSTL3, ANXA7, PAM, KLF3, PRDM1, KLF5, CDKN1C, PA2G4, BBLN, CCDC102B, LHFPL2, ABL2, LIMA1, GBP4, TAGLN2, ITGA1, AP2S1, TDP2, EEF2, RNF213, SYNE1, RAB2A, NOTCH4, DOCK4, SIRPA, RPS6, TUBB4B, PDE4DIP, GCG, COL1A2, PCP4, CDH11, SLC4A4, MRC1, ONECUT2, PSMB7, LDLR, CDV3, LBH, DCN, RPL41, CDC37, ARRDC3, TGFB1, COXFA4L3, H1-0, RAI14, SOD1, CYC1, UCHL1, IL32, TMOD3, APP, GRAP, CXCL3, NHSL3, FAM120A, TIMCC, MT-CYB, AMBP, CTSH, FYB1, IFRD2, SPINT1, XRN2, MORN2, PTPRE, IFITM3, TMSB10, KANK2, PLXNA2, STING1, CPE, NRP1, PTGR1, SLC39A1, CDK6, EMP1, HTRA3, RPS9, FGFR1, RGS2, ZFP36L1, ATP6V1B2, CDCP1, PNLIP, GAP43, ANXA4, HCLS1, PXDN, TOP1, AKAP13, BZW1, KRTCAP3, ENG, LAMTOR1, IL24, REG1A, SEC61G, ZFAND5, C1QA, RPL28, SYNCRIP, PTPRF, CYBA, PGLS, LGALS3, DEFB1, RPS15A, HES1, TYROBP, NFKBIZ, MPST, HBEGF, CIAO2B, NDUFB2, HLA-DPB1, CACNA1D, TMED3, MPRIP, MRPL12, C1R, TPM3, LYN, DUSP5, FCGRT, TXNIP, TIMP1, LRPAP1, WDR1, KLF6, NUAK2, DAB2, SMS, PTGDS, CARD19, HOPX, MYO5B, IL4I1, ARHGDIB, YWHAZ, INHBA, CRYAB, SUMO3, SRSF2, SLC11A1, MAP1B, SERPINA1, PPM1G, ITGA5, TCF4, C1QTNF1, PECAM1, CTSC, CDC42BPB, COPE, TMEM50A, OSM, MID1IP1, RPS3, RCN3, KRT19, RAP1B, NBEAL1, SPP1, TSPAN14, SCPEP1, GLO1, CALD1, ADAMDEC1, FAU, SUCNR1, DNMT1, AKR1B10, ITM2B, C19orf53, UPP1, EDF1, POLR2E, NIFK, MACF1, SORL1, DDR2, BCAP29, MT-CO3, ZNRD2, CYP1A1, PNRC1, MTUS1, CEP15, KRT7, RSRP1, CFLAR, TBCA, DEK, RARRES2, BEX3, VEGFA, RSU1, LIF, F10, UQCRH, RPS16, DLC1, COL4A1, PRSS23, TRIM47, SNRPG, TMEM14A, RPL31, TIPE1, EIF3D, EMC4, SMIM30, CCDC50, POLE4, REG3A, RPS4Y1, PSMD4, ILF2, ATF3, RBM47, COLEC11, MGST3, RAB32, JCAD, DLL4, RPS5, SNU13, RASAL2, ETHE1, JAG1, MT-ATP6, PFN1, CTRB1, COL5A1, HNRNPAB, TPM4, MGLL, TNS1, MUCL1, NEFM, UBE2I, RPL19, RSL1D1, SRGAP1, DDX5, ID4, COL15A1, CREM, EGR4, VSTM4, SOX4, PLK2, MMP1, SNRPD1, NEDD9, ATOX1, ZFYVE16, B2M, LARS1, COX5B, RPS3A, HSPA9, MCFD2, AGRN, PLIN3, PSMA3, LOXL4, ADGRF5, PLS3, RHOC, PTMS, COL6A3, TCIRG1, UBXN1, CD24, LUM, VAMP8, PGAM1, RASGRP3, SNRPA1, ERP29, SERF2, CD14, CD44, PIEZO1, LGR4, DGKD, ARPC5, RTF1, GTPBP4, TSPAN15, LAMA3, ABCC3, MRPL3, STEAP1, TGIF1, VCAN, IAPP, LAMC3, CPA2, WIPI1, ARF4, AUP1, STAT1, ADRM1, ARL4A, SLC6A4, TUBA1B, FUS, PEA15, SDCBP, SLC31A2, MET, FOSL1, DST, TGFB1I1, CYRIB, MGP, UXT, PPIC, MRPS12, FAM167B, ACVRL1, HLA-C, EID1, SAP18, MAP4K4, CCT8, VIM, MT1X, EGFR, CD63, DNAJB11, ATP13A3, EIF2S2, IL33R, PDCL, MT-ND1, TCIM, YY1, NF2, GALNT3, ETF1, MT-ND4L, DDX52, S100A4, PSMD3, EIF3G, SUMO2, RPS20, DNAJB6, MS4A7, TP53I11, SH3KBP1, CHCHD2, TPT1, ACP5, APOE, TACC1, PDIA4, MANF, LAMA4, PMEPA1, RPS28, RPL23A, ASPH, HMGN3, PRCP, ADIRF, IDH2, JUP, EIF4A1, IDO1, MICAL2, IPO5, PSMB3, CDKN1A, SYNGR2, STX1A, KLF2, STOM, DBN1, SRPK1, LAPTM4B, LCP2, AKR1C2, CAPG, RHOF, PEMT, MEF2C, TMEM204, GCLM, PCBP2, C1QB, RAB31, CXCL8, GPSM3, ERBIN, EEF1D, CST3, THBS2, RPS27A, TFPI, CD300C, SQSTM1, PCSK2, HMGCS1, HSP90AA1, SYNPO, ANGPTL4, GAD2, ERRFI1, GMFG, APLP2, ARPC5L, CBX3, CCN2, YBX1, SPARCL1, OSTC, GREM1, TUBA1A, TMEM176A, CIB1, PTGES3, CDK4, PSMC5, RPS27L, PLEC, TPST2, CCL26, CEACAM6, ESAM, RCAN1, MXD1, MT-ND2, BTG2, CUZD1, CTNND1, PLAU, PPFIBP1, MYH9, DDT, VDAC1, GAL, REL, BCHE, RASSF8, TAPBP, HIGD1A, SMTN, CREB3L2, SKIL, PLXDC2, SSX2IP, SDC2, MMP2, S100A11, PSME1, ATP6V1A, ACOT9, MAP4, CTTN, MYO1F, INS, TMEM165, MT1M, RAB34, COMTD1, NFE2L2, EIF4E2, SDSL, AP1S2, SRP14, MACC1, RPL7A, RCC2, RPLP0, DEGS1, EHF, DYNLL1, CNP, ASAP1, CUTA, MDK, MLPH, ADK, SNX9, PLVAP, ATP5MC1, FADS1, TFRC, PFKFB3, NR1H2, SOCS2, ANXA10, CCR7, RND1, S100A10, TUBB2B, CHGB, LDHA, TMEM98, TGM2, PNP, CTRB2, G3BP1, NCEH1, MCAM, TMED9, EPHB6, APOC1, UQCR11, CTRC, CARHSP1, TMEM37, RPS21, RSL24D1, THEMIS2, PRRC2C, MYO1G, PPP1CA, FGL1, CPM, ACTR2, RPL7, RUNX3, ATP5F1D, ALDH1A1, SYT13, DRAP1, IDH1, TIMM50, RHOA, CALU, ARHGAP21, PHB2, AHCYL1, CDH1, PDPN, SYPL1, PDK4, KNOP1, MSL3, NNMT, ANKRD10, UCP2, RAB1A, MYCT1, SSR3, SNAP25, LRP1, LAT2, RASD1, CD83, TOMM22, PGM1, SSB, SERPINB1, ENC1, PHB1, PGF, RPL22, MECOM, ZNF267, PPY, PLEKHJ1, GRIA3, TAGLN, CFD, MSC, RIF1, EIF1AX, METRN, AADAC, HNRNPA3, PLEK, SWAP70, SEC62, CD68, S100A16, P4HB, TNFRSF4, RPLP2, CAVIN1, ITGA6, RPSA, GNAS, AFDN, CCT2, HNRNPA1, AQP3, ATP6V0E2, RAB13, IL7R, MARCKS, ARPC1B, C14orf132, FNDC4, CRIP2, SERTAD1, ADAMTS12, COMP, ITPRID2, COXFA4, NUDC, MVP, CDH13, SHISAL2B, ARPC1A, CLEC14A, LDHB, ARHGAP29, TGFBI, TSC22D1, RIPK2, MTPN, EMC7, BMP5, IGFBP2, FMOD, FPR3, EIF5B, GSN, RPL12, TM4SF18, TUBA1C, MALL, PAPPA2, NOL7, SLC25A19, PPP1R15A, WNT5A, GLRX, PABPC4, PPP4C, CD99, TMEM176B, PEG10, TPP1, CTRL, ORMDL2, COPS8, PNO1, RGS3, FAM3B, MEIS2, IFI16, MUC13, NAMPT, CPB1, RGS4, BNIP3L, SYNE2, LAPTM4A, DDX18, LITAF, DUSP23, DOCK6, ITPRIPL2, SOAT1, PSME2, PSMD7, GPR183, M6PR, PTP4A2, IRF1, F2RL3, WDR45, CAPNS1, NRP2, CALM3, BTG1, CBX6, F2R, LILRB4, CYSTM1, FARP1, BNIP2, SERPINE1, RGS16, RPL10, SELENOS, QDPR, MRPL27, PSMA7, TBL1XR1, GPR4, NMB, CELA3B, HMGN1, FKBP11, C1QC, PFKP, RPL37, SIGIRR, LPP, GSTA2, YES1, FBLIM1, PLAC8, BIRC3, CNRIP1, DSTN, FERMT3, AIFM2, COX6A1, PDLIM7, EPS8, NPC2, LEPR, AREG, PARVB, TM4SF4, ETFB, COL3A1, FAM114A1, HYOU1, FRMD4A, TPD52, YWHAG, SSRP1, CALCRL, GRN, DHRS3, EEF1A2, SLC43A2, CEL, DCDC2, GMNN, SGMS2, TSLP, PLA2G1B, SAMD11, LAPTM5, ALCAM, FUCA1, LSM1, KATNBL1, TMSB4X, ASB9, CTSD, RPS18, RPS17, ITGB6, FSCN1, NUPR1, NACA, LRRFIP1, AURKAIP1, ANO6, LYRM4, DSP, RRBP1, NOP16, TIMP3, HEBP2, GULP1, CCT3, SLC16A7, ISG15, CTBP2, CELF1, BCAT1, PTPRC, SELENOT, ICAM2, GNPNAT1, VCAM1, BAZ1A, TRMT112, CLEC2B, LMO1, PARP14, RPS13, CYRIA, SCG2, TKT, NIBAN2, RAB9A, CTNNB1, ETS2, WWTR1, GLIPR1, ABCC8, CELA3A, IFNGR2, TESC, KCNE4, MRPL52, BTG3, PRSS1, RNF181, ATP5F1B, TMEM138, CDC42, SNAI1, PTPRK, MT2A, TMEM45A, NPEPPS, ZFP36, C1S, EFHD2, ROBO4, SFT2D1, EIF3J, BRD4, ANP32B, TMX3, SLC43A3, GNB1, SMDT1, IL1B, MYL12B, LY6H, DAD1, SNRPB, PICALM, CLDN1, PHLDA1, LST1, CACNA2D3, CHCHD3, SPNS1, UGCG, CELA2B, EIF4A2, RAB11FIP1, SLFN5, INSR, NOP56, RALB, SMIM22, LYAR, EIF3B, UBC, SCD, DYNLT1, COTL1, TCEAL9, KCNMA1, C3, ID1, COL8A1, TNFSF10, TXN, WWC1, SQOR, TMEM97, PSMA4, S100A8, ANGPT2, TUFM, GM2A, RACK1, NICOL1, NTN4, IFI27, TLN1, EIF3A, CRISPLD2, RGS5, HCST, NENF, LPAR6, RPL21, CYB561A3, POSTN, RAC1, C11orf96, LOXL2, BLOC1S1, THSD7A, RB1CC1, GABRB3, EIF4G1, NOP53, PSAP, CXXC5, IMP4, RBPMS, TGFA, EBNA1BP2, PTP4A1, ARHGDIA, RPL35, PKM, SUPT16H, ABCF1, DCBLD2, PDIA6, FXYD2, NQO2, HDGF, FBN1, KPNB1, CBLB, LAMB1, LSP1, PAX6, EMP2, PPP1R1A, TBX3, SLC38A1, HOMER2, EIF4EBP1, LRRFIP2, FDFT1, STOML2, ECSCR, GOSR2, CCDC80, AKAP12, CHMP5, ZBTB43, PSMB6, YWHAE, AIF1, FAM43A, SERPINH1, PCSK1N, COL4A2, FOS, PPP2R2B, GNG11, TNIP1, HCK, LTBP1, MGST1, GTF3A, ATP1B3, CD151, DIRAS3, NDUFB10, HEPACAM2, ELOC, HLA-DPA1, PDGFRB, SLC38A5, EPB41L2, RPL18A, SERINC3, ACTR3, EMILIN1, LAMTOR2, RPS15, SPG7, NDUFA12, ZYX, GPX3, NQO1, PPIA, CTSA, FLNA, GSTM3, SNX10, YWHAH, OAZ2, C2CD4B, MRPL14, FKBP1A, MGAT4B, NASP, RPS7, EDN1, ACTG1, BASP1, TMEM14C, HINT1, PARD3, UBA52, SLC7A2, JARID2, NID1, HLA-DQA1, SAMD5, CLDN4, PDE3A, SCG3, NDUFS5, GIPC1, PTPN6, SLC6A6, OPTN, PDAP1, P2RY6, CAP1, SLC3A2, CCDC124, CREG1, TIMM8B, HNRNPD, RAN, MLXIPL, TNFAIP2, TES, SLC38A2, PDCD5, ADGRG1, PFDN2, MSRB3, RPS2, SDF2L1, BAIAP2L1, DNAJB1, DDX39A, CAPN1, MAN1A1, KRT10, IMPDH2, IL6, ARID5B, EPHB2, DBI, SLC25A23, NOP10, COQ10B, COL6A2, SH3BP5, CXCL6, ANGPTL2, DCTPP1, SLAMF7, C12orf75, ANXA2, RHCG, HDAC2, TMEM45B, DYNLT3, MORF4L2, SERPINF1, BAX, RPL34, CLU, CORO1C, MYOF, ABI3, ARMC9, SLC4A7, HNRNPC, PHGDH, MT-CO2, PLAT, IFI30, MT1A, STRAP, ATP6V0E1, MRPL51, SERP1, RNASE1, USP53, FAH, SRSF7, EEF1B2, DLK1, PAG1, CRELD2, LYZ, DYNLRB1, SMAP2, FEZ2, IRX2, GALNT2, RNH1, RCAN2, IL10RA, LYPLA1, DPYSL3, CTSS, CCDC88A, CHGA, GPX4, KRT8, ZBTB38, IFNAR1, PLPP2, MT-ATP8, TRAM1, BICC1, ROCK2, TMEM14B, ACTA2, DNAJC22, MAFA, CRB3, HSPB8, TFPT, SLC40A1, HSPB1, SPOCK1, FRZB, RHOD, FTL, CCL4, TCP1, BDKRB2, C1orf21, RPL30, TRIO, AP3S1, PAK2, RPL5, LAMB3, ATP5MC3, FDPS, CARTPT, DIMT1, TRIP6, DSG2, VDAC2, AMDHD2, SYT1, MFGE8, CCDC82, S100A13, EIF4B, PRMT1, UCHL3, JUND, SELENOP, SCGN, BST2, APEX1, LMCD1, CTHRC1, C6orf132, RPL13A, NBL1, SLC25A6, HLA-DRA, CAVIN3, FN1, SFN, SH2D3A, RPS29, IGFBP4, ATP2B1, PCOLCE, CREB5, PRKG1, ATP1B1, S100A6, LUZP1, CXCL17, ACLY, RPL8, PARD6B, MYDGF, VARS1, CHMP1B, ACTN4, PTP4A3, FAM177A1, KHDRBS1, CYP27A1, ST3GAL1, PCSK1, SRM, HLA-DMB, TIMP2, IGSF6, CMTM6, TOMM40, MYO1E, RBM8A, HYAL2, SQLE, MEDAG, LSR, ADGRG6, CDC42EP1, JAK1, PRDX5, PTPN12, PSMA1, PRDX6, EPCAM, RALA, GK, PRDX1, CARD16, GGT5, ESM1, SPON2, VGF, RAB11A, S100A9, RPS10, C6orf141, ALDOB, ELF3, APOD, RPL37A, EGLN1, SGK1, F3, VASP, SKP1, OCIAD2, PTMA, ANXA1, FBXO2, RPS8, ITGA3, SPATS2L, BTF3, RFLNB, NPDC1, PKIG, SOCS3, TPST1, HMGB2, SDCBP2, CASR, ABCA1, CD55, CD40, NUCLEOLIN, SPRY1, DNAJC12, CLEC4A, KRT80, FAP, EIF5A, TAF1D, PDLIM4, RBM3, FCN3, TMOD1, PLIN2, CIROZ, CLDN5, UNC5B, MTDH, LMO7, TXNRD1, CAMK2N1, GC, BMERB1, IGFBP7, LGALS2, ATP5MK, RPL39, CCL5, HLA-A, ATP5F1E, GPX2, SNAP23, LAMTOR5, GPRC5A, SERPING1, ERGIC1, ZNF331, HNRNPH3, NUTF2, QSOX1, ZNF706, CXCL16, RPL17, ADAM9, SERINC2, RPS27, PLCXD3, SPTBN1, CD164, H2AC6, C7, MS4A4A, PHLDB2, CXADR, PYCARD, CCT7, ERCC1, KLHL41, DMKN, SBDS, CAPZA1, ZEB2, SDC4, RAB20, S1PR1, CTSZ, SPINT2, ANKRD36C, DDX21, ATP6V0B, UQCR10, NFKBIA, CLPS, GABARAPL1, PDX1, ACAT1, SMARCA4, COX8A, HLA-DMA, CPNE3, AKR1C1, NOSIP, HIF1A, NAA10, PSMD11, NLRP1, FAM162A, CEP170, HSPA1B, SF3B6, SNRK, IFITM2, SNAI2, CD48, HLA-DRB5, OCLN, CD93, FKBP10, FCGR2A, AMY2B, COL6A1, PASK, RAMP2, ANXA5, CCL20, TSPAN8, SCGB2A1, YIF1A, EHD4, IER2, TMEM233, TPM2, GADD45A, REG3G, RPS11, FLT1, TBXAS1, PTPN1, ACTB, TTC3, SLC43A1, HADH, NOTCH2, EFNB1, RNF24, SLC7A7, PPIF, RNF19A, CMSS1, ETV1, BLVRB, ALKAL2, MKNK2, KDELR2, PLEKHA1, CPVL, SNRPE, CLIP1, CFL1, LEPROT, CLDN7, INSIG2, MT1H, GPATCH4, C1QBP, SPTSSB, HLA-B, ODC1, CAV2, ARRB2, RUNX1, MORF4L1, RAB7A, MT-CO1, CSRP2, HNRNPF, MAPKAPK2, THBS1, CD59, RENBP, COA4, MYC, KYNU, PTPRB, GSPT1, EIF3M, RHOBTB3, TPI1, SSBP1, HNRNPM, ITGB1BP1, SMAD3, GLRX3, ACTN1, UTP11, RPS26, SMARCC1, IKBIP, RBMX, HSPA8, NDUFB9, LAT, FLII, REG1B, RBP1, KCNK16, MLXIP, TNFRSF21, SLC44A1, HNRNPA2B1, GADD45G, NPTX2, CLDN10, NPL, SVIP, FILIP1L, EZR, ADI1, SLC25A37, PGK1, HSPG2, SYT7, ADAMTS9, ECE1, LIMCH1, MAP1LC3A, NREP, TM4SF1, ARLN, GNG5, FOXO3, NTAN1, MT1G, NAA50, ENOSF1, MT-ND5, CLDND1, POMP, TMBIM6, SPINK1, EIF5, SERBP1, FAM241A, SEC61A1, C11orf24, SPAG9, BSG, FLRT2, GEM, NHERF2, RPL32, RPS19, MYL9, KDR, BID, UBE2D3, TMEM123, MAP2K2, TNFRSF12A, ALB, COL18A1, BNIP3, GPNMB, COXFA4L2, QKI, POLR1D, BCL2A1, TGFBR2, GFPT2, RAD23A, CD53, XRCC5, CYBB, UBB, CCDC6, HLA-E, CLTB, HTRA1, PDGFB, LGMN, MYO10, CCN1, PSMB9, PTGS2, QPCT, FABP4, PYCR1, CNN3, CARD11, RPL3, RPL36AL, COL1A1, MXRA7, RHOJ, STK17A, LSM6, CREB3L1, SELENOM, RGCC, CSTA, ID3, DEPP1, TALDO1, MT-ND6, YWHAB, JUN, EIF3L, PMP22, LPIN1, C5AR1, SRSF9, PRUNE2, PLA2G7, ARF6, CETN2, TMBIM1, RNF130, SPHK1, F11R, TIMM13, PSENEN, PEPD, ADAMTS1, AKR1C3, PDZK1IP1, PAPPA, ZNF292, ARFGEF3, WASF2, ISL1, HHEX, DHCR24, TUBB6, HNRNPR, IQGAP2, TRPV6, ALOX5AP, GLA, RPL13, JPT1, MTHFD2, DENND11, DDX3X, ILF3, CSDE1, TGFB3, POLD2, RPL15, PRG4, LRRC59, LAP3, ERO1A, RNASET2, S100A2, IL4R, EMP3, HMGA1, IQGAP1, CAPN2, ERH, CTNNAL1, SRPX2, H1-10, EEF1A1, MAL2, SAR1A, CHSY1, ATP1A1, TIMM10, FXYD6, POLR2F, PSMD8, ENO1, PROCR, AP2M1, BEX1, CPA1, ERO1B, RPL14, ADGRL4, HEXB, ADCYAP1, OSMR, OAZ1, LGALS4, TMEM258, MYO1C, CALM2, MAFB, CRLF1, ETS1, RESF1, NFKB1, SLC25A5, DSC2, LPXN, TLE5, SEC14L1, H2BC21, IVNS1ABP, ADM, PSMC4, PLAUR, MYL12A, RAMP1, PHLDA2, ANKRD11, HSBP1, XRCC6, RGS10, CCL4L2, PHLDB1, EBPL, KRT23, IDS, TSPO, CALM1, CD47, AHCY, FOXS1, KIF5B, IPO7, NRIP1, CTSL, SLC25A3, RHOG, PAPSS2, KTN1, NTMT1, BZW2, NCF2, ATP2A3, CCT4, AXL, LCP1, DPT, TP53I3, GLUL, CLDN2, GLIS3, CSGALNACT2, HLA-DRB1, PRSS8, EIF4G2, KLF9, LY6E, UQCC2, COX20, WDR83OS, PTTG1IP, HK1, RPL36A, CA2, NAP1L1, ANXA11, OAF, LAMC1, PELO, PON3, SEC11C, JUNB, KCTD12, TC2N, EDNRB, HECW2, TNFRSF11B, COL5A3, PSMB1, HNRNPA0, ROBO2, ITGA2, COPZ1, LAMC2, CD300A, ISG20, EPB41L3, ARL4C, MYL6, IL11, FERMT1, PRPF40A, IL6ST, ARID5A, ITM2C, CCND1, H2AZ1, HEY1, HAP1, PSMC1, AMY2A, GRB2, DHX15, MYG1, HNRNPH1, CYTIP, BCAP31, ATF4, SULF1, RPL6, APRT, CHST9, NR2F2, TNFAIP3, CD9, RPS4X, MAPKAPK3, PAIP2B, TSPAN4, SNRPF, DDIT4, NINJ1, ST14, STMN1, CCT6A, GOLIM4, SERPINB9, RNASEH2C, NKX6-1, GPX8, SOD2, SHROOM3, TJP1, TUBA4A, BMPR2, PBX1, RPL11, CXCL2, TPPP3, RPL27A, S100A14, CXCL5, CD200, MMP3, EREG, BRK1, SORD, TTR, LXN, UGDH, PPP1R14B, ZBTB20, THBD, CTSB, TNFSF13B, ENAH, SAMSN1, MRTO4, IFNGR1, SUB1, RGS1, LY96, MAP2K3, CRYBA2, FAM180A, RPL18, PNLIPRP1, EIF3E, PPIB, TANK, ATP5MF, CLN8, FHL2, GALNT1, NME1, AHNAK, GYPC, ANKLE2, GAPDH, LRRC32, MSN, SLPI, SNRPB2, DNAJA1, PIM3, WDR43, GP2, NIPAL1, ATF5, VAMP5, PSMA5, DAZAP1, B4GALT5, NPY, MAFF, MYADM, FOSL2, CXCL1, HSPA1A, IGFBP3, ITGAX, BRI3, OST4, MACROH2A1, ARPC2, EDIL3, RND3, RPS23, LURAP1L, FGFBP1, ARGLU1, ENY2, PLPP3, STC1, PDLIM1, PKP3, UBE2J1, CHD2, ERG, STMN2, CSTB, ARF1, MPC2, PGD, CEBPB, GNG12, CD74, CORO1B, SEC61B, PALLD, ARL6IP5, SCG5, PLSCR1, ADAMTS4, TIE1, IGF2BP2, RPL27, EIF3K, PSIP1, NHP2, PSAT1, GNAI3, SYCN, ANXA3, OSTF1, ITGB1, CYB5A, RHPN2, DESI1, TSPAN13, FERMT2, CSF2RA, POLR2H, PKIB, TPM1, CYCS, ABCE1, PRRX1, PSMD2, NKG7, G0S2, ARPC3, MAST4, IL1R1, SH2D4A, LHFPL6, CASP4, EIF3I, CAMK1, CNBP, KRT18, IRAK1, ATP6V1F, SH3BGRL3, SCP2, NCOA7, HSPD1, HNMT, C6orf62, RPL22L1, ID2, MCL1, ALDH3A2, NPM1, RDX, RAP1A, DUSP4, HMGB1, ALDH1A3, EIF6, RPS24, FTH1, MSRB1, PLXNB2, INSIG1, ATP6V0D1, AGTRAP, HMOX1, TMEM273, MYLK, HES4, RCN2, EDNRA, MIDN, IL33, NCF4, GATM, SNF8, SRGN, RAB10, CAST, MRPS7, FXYD5, RER1, RASEF, MMP14, ZFP36L2, GNG4, HLA-DQB1, SRSF3, FNDC3B, NR4A1, AGPAT2, MGAT1, PTBP1, OSBPL8, NOB1, SMOX, PPT1, CADM1, MMP7, UACA, COX6B1, PODXL, LMNA, RPL29, RPL9, OLR1, ELOB, ZNF593, GRINA, C1QL1, NR3C1, DDAH2, PDIA2, HNRNPU, DUSP1, STK24, IER3, WIPF1, PKN2, ZEB1, PSMC6, DEF8, GGH, CAPZB, FSTL1, FFAR1, A4GALT, MT1F, SVIL, FLNB, FGF2, WNT4, DNAJC8, NFIB, AZGP1, VMO1, MT-ND4, ATP6V1G1, JPT2, HIP1, G6PC2, PLEKHO1, CLMN, CCL2, DPEP1, GGCT, YPEL2, RBP4, GJA1, TMEM255B, SP100, YBX3, APOH, CD276, FXYD3, MOB1A, MT1E, EPHA2, COX17, CD36, LAD1, IL2RA, PCBP1, ICAM1, CKAP4, CLTA, PI3, SFPQ, SFRP2, HSPA5, FBL, MPZL1, LARP6, SRRM2, CSNK1A1, PRSS3, VGLL4, PSMD13, CNST, INAVA, PLD3, MYO6, PDLIM5, SRI, H3-3B, ADPGK, RPL23, HNRNPDL, BCCIP, AKR1B1, MYO1B, RHBDD2, GOLT1B, EXT1, OGFRL1, CTNNA1, VMP1, BGN, CFTR, RPL38, PRKDC, ABRACL, DCAF13, RPL35A, ELL2, CELA2A, RPS19BP1, SET, IGFBP5, TFPI2, LIMS1, NEUROD1, TNFAIP6, TYMP, RPS14, DHRS7, PDE4B, EGFL7, CALR, RPL4, PABPC1, RAC2, ODF2L, RPN2, SST, BCL10, SPARC, CDKN2B, CASP1, H3-3A, SHMT2, TPR, NECAP2, CCL3, MMP10, RPS25, FNBP1L, SLC7A11, PAICS, SSR2, MRPL47, MDH2, CCT5, MMP9, NAA20, MRPL36, REXO2, VCP, RPL26, H1-2, H2AJ, PCLO, TAX1BP3, GSTO1, IMPA2, ANPEP, BPGM, LTBP2, GRPEL1, UFM1, FCER1G, GNAI2, LCN2, SH3BGRL, EFNA1, ACSL4, ELMO1, RPL24, CRADD, DHRS2, EIF1, RTRAF, CA12, SAMHD1, GATA6, PILRA, ZKSCAN1, KRT17, IGFBP6, DIAPH1, DUSP6, RAB5C, SFRP4, CAV1, SLC30A8, PXK, PDGFRA, EGR1, MLLT11, GDF15, SAT1, HNRNPK, SPTSSA, EIF3F, BACE2, VCL, EIF2S1, RPL10A, EPAS1, KLK1, RBX1, IL13RA2, GADD45GIP1, AEBP1, CLIC4, RSAD2, NDUFA1, IL3RA, SMIM3, SERPINI2, CLIC1, RHOB, MT-ND3, CBR1, RANBP1, TIMM17A, TNFAIP8, HSP90B1, LMO4, CLMP, MAP3K20, EPHX1, COL5A2

Column: 125_2022_5718_MOESM2_ESM.xlsx-ESM_Table_4-ESM_Table_4_DEG_in_alpha_cell_clusters
Caption: from each donor batch were used to assess islet quality by profiling expression of **1**  (XLSX 399 kb)
Genes (560): ARPC2, APP, DBI, RPL3, TM9SF3, HEBP2, DSG2, TMSB10, SAT1, CD47, GLS, CEBPG, TMSB4X, BEX3, ARID5B, HMGN3, ARPC5, HABP4, PHPT1, CD46, PLEKHA3, DNAJC22, KRT8, PAK3, C1QBP, MAP4K4, SRPRB, TXNRD1, PDK4, PLLP, RPSA, UQCRQ, H2AJ, ATP5MC2, TNFRSF12A, C12orf75, PAPSS2, MYDGF, PDLIM1, UBL5, URI1, PLP2, GLRX5, XBP1, TUBB4B, NUTF2, CD63, BBLN, RRAGD, GNG11, CHCHD10, ITGB1, HSPE1, GSTO1, HIGD2A, MAP2K2, RSAD2, MCU, PIM3, SEC61A1, PLIN3, PARK7, JUN, EIF3A, MBNL2, PLVAP, JUND, NAA20, JPT1, NAA38, PCSK1N, YY1, IARS1, EDF1, FTH1, AQP3, TIMP1, IGFBP2, RTN4, MTUS1, NDUFB2, MAFG, SMS, TXN, MTDH, UBE2M, SPAG9, SRRM2, RAB2A, GNAI3, EDIL3, ARHGAP5, ROCK2, SLC7A2, HRAS, COX7B, TMEM163, MRC1, EIF5, COX7C, SLC2A13, TXNL4A, CD59, SPPL2A, CDH1, CD9, TSR3, DYRK1A, CHGA, MT-ND5, AP1S2, FNDC3A, TMEM176B, AFF4, COX14, BACE2, ANXA2, RPS27L, TUBA1C, RPS4X, PFN1, TMEM263, DEK, RPL10A, AP2S1, SOX4, CALM2, PLOD2, RAD23B, CLTB, TPM4, LRRFIP1, SCARB2, UFM1, SCP2, H1-10, MT1X, PSME1, KIF5B, TP53I13, HSPA8, SYT4, SSBP4, MAP1B, FAM174C, TRIP11, SRPRA, FIS1, COA3, ARFGAP3, ANKRD11, KCTD12, ALCAM, COPA, SNRPN, SH3GLB1, LMNA, PNPLA8, UBB, MYH9, GNB1, GFPT1, H3-3B, CREBRF, ESM1, HSPA13, ATP13A3, IFI27L2, CST3, SERPINA1, RHOC, PAPPA2, RPL29, COPRS, KIF21A, TRIM44, SQSTM1, KTN1, HSPA9, TCF4, SLC25A5, CD81, CIB1, MAL2, SRSF3, TPPP3, PTHLH, GNAI2, LAPTM4B, ODC1, CTSZ, HNRNPD, ARCN1, IL13RA2, FAP, NDUFS8, EIF5A, HMGB3, SFPQ, GTF3C6, ABCB11, MAPRE2, DEPP1, SQOR, PCBP1, GADD45A, PEMT, BZW1, IDS, SLC30A8, BTG2, SSU72, RPL28, LAMP1, NDUFB1, PALLD, HMGN2, IGFBP7, ITGAV, RAC1, SMIM22, SUCO, SLK, PTP4A3, PTMS, HNRNPA1, TPI1, PPIA, MAP2, CALY, TTC3, SH3BGRL3, BPNT2, TSPAN3, RAB3B, SLC39A7, TAGLN2, STMN2, ACTN4, S100A6, LGALS1, PITHD1, FOS, GSTA4, TM4SF4, GOLGA4, IPO7, CTSB, CALM3, MAP9, ID2, MBNL1, GCLM, PRSS3, BRI3, ZFHX3, RAB14, COMMD3, PRDX2, APOL6, ATP5F1E, YBX1, EFHD2, ID3, DNAJC1, SRSF9, MYADM, RRAS2, RHEB, CLTC, CPE, FNIP2, LPP, NOP53, NNMT, BEX1, DMKN, S100A2, UGDH, UCHL1, DPM3, EPCAM, ITGA2, ACBD3, MBP, GADD45B, COX7A2, TMED7, MCUR1, HNRNPAB, STUB1, GDE1, RIOK3, SLC38A2, CAPNS1, UCHL3, ANGPT2, CEBPB, SMARCA2, MT-ND3, NEBL, CRIP2, PNRC1, KHDRBS1, CLDN4, RAB21, S100A10, GNAS, DNAJB9, TMEM176A, INHBA, IER3, COPB2, SERPINA11, IQGAP1, PRELID1, GNB2, ABCB1, TM4SF1, MT1G, GNG4, HSPB1, NEUROD1, STAT1, ZFAND5, TMX4, AKAP12, ATP5F1D, FXYD3, FAM50A, TERF2IP, ABHD2, RPS25, CAST, HPGD, TYMP, PSME2, PDIA3, CD99, RCN1, ORMDL2, CSRP1, MT1E, H1-2, PMAIP1, ALDH1A1, CMPK1, SPTSSB, MLEC, PTP4A2, CAMK2N1, PEG10, LMAN1, PRRC2C, DICER1, RPS26, GADD45G, SPTBN1, KRT10, NPTN, MT-ND1, PKM, CRELD2, KDELR2, EGR1, CANX, ACTG1, MT2A, ANTKMT, RPL13, KRT19, RPL27A, SEC31A, PURA, TMEM165, CRYBA2, NDUFV2, ANXA10, MGAT4B, SERPINB1, RPS9, MT-ATP6, VMP1, LPGAT1, ATF4, TMED5, YWHAZ, ARHGDIA, CYC1, EZR, BAG1, TCEA1, ZNF292, CDV3, ECI1, S100A11, SNX9, MT-ATP8, MT-ND4L, KMT2C, AP2M1, NPY, IL32, HMOX1, NHP2, CPEB4, MAP1LC3B, MXRA7, PPP1R1A, RPS6, PSMD8, ZFP36, COX6C, ENG, ARF4, SPINK1, ATP5MG, FTL, ITM2B, CFC1, HNRNPF, MPC2, MT-ND6, HOPX, FABP5, RCAN3, BTG1, ACTR2, ARFGEF3, MACF1, PITPNA, EIF1, CD36, MARCKS, ZBTB20, WARS1, TMEM236, ASPH, PEBP1, JUNB, TRIB3, PPP1R14B, RPS19, PLAUR, CD55, PPP1R15A, MTCH1, AKAP13, RPL6, TARS1, TAF10, ETFB, FLNB, CDK6, NFKBIA, AREG, TPGS1, TUBA1A, LOXL4, MYL12A, IL6ST, PCNX4, PAX6, GNG5, DNPH1, GCG, EEF1A2, LMCD1, SERP1, PLAAT4, CLDN3, ANXA5, SCGN, SPC25, COX8A, CRH, METTL9, PCSK2, RNASEH2C, SDF4, TOMM7, ENO1, ZNF706, ATP2B1, LRRC59, AKIRIN1, PCBD1, TJP1, NENF, MET, QDPR, TGM2, VIM, GULP1, NLRP1, CCDC47, DDX3X, CALU, SPCS3, PDZD8, SCG2, MYL12B, CHGB, SRSF4, JAK1, FAM107B, GOLGB1, SET, RGS17, CTSL, GSPT1, LDHA, MUC13, ATP5PD, KCNMA1, RNF213, FLRT3, PAWR, KIDINS220, TBC1D9, DYNLL1, AOPEP, TUBA1B, RAB11FIP1, LMO7, RPL4, TUBB, ANKRD12, YWHAH, VCP, DHRS9, ERGIC3, CLIC1, ATP5MJ, SELENOS, RPS6KA3, PAM, BPTF, DST, TMF1, ROMO1, SLC3A2, ACTB, KRT18, FKBP2, DIRAS3, NDUFAF8, KRAS, ID4, ERO1B, H3-3A, TMEM45B, RUFY3, HNRNPU, USP14, ATP5IF1, NICOL1, MT1F, VGF, PPM1G

Column: 125_2022_5718_MOESM2_ESM.xlsx-ESM_Table_4-Unnamed_7
Caption: from each donor batch were used to assess islet quality by profiling expression of **1**  (XLSX 399 kb)
Genes (557): TARS1, PCSK1N, RSAD2, DPM3, PLEKHA3, EPCAM, TM4SF4, ACTR2, STMN2, PRDX2, UQCRQ, EZR, MT-ND4L, SOX4, NICOL1, COPA, ABCB1, HSPB1, RPL28, EFHD2, RPL6, CHGA, CLIC1, TM4SF1, ENO1, DEK, MGAT4B, ORMDL2, RAB11FIP1, COX7B, RPS27L, ZNF706, MT-ND6, ATP5F1E, RPL29, PEMT, MARCKS, TMF1, GSTA4, PNRC1, HMGN3, RIOK3, TRIM44, CTSL, SEC61A1, S100A11, TJP1, ITGA2, DHRS9, CRIP2, JPT1, TMED5, PPP1R15A, AKAP12, FAM107B, BBLN, CALU, PCBD1, GULP1, NAA20, MAP1LC3B, PKM, SFPQ, HSPA13, CD63, BTG2, RPS6KA3, TIMP1, SPCS3, IPO7, DST, SLK, CAST, APP, ATF4, CLTC, RNASEH2C, CALM3, ACTN4, GNG11, SLC2A13, ARHGDIA, URI1, TUBA1A, BZW1, TXNL4A, NDUFB1, ARID5B, ATP13A3, ARPC2, CD47, NPY, PFN1, IL32, GNG4, SCG2, KIF21A, IER3, RUFY3, SLC38A2, MT1E, AP1S2, BPTF, MXRA7, RPS26, ATP5F1D, TXN, RAD23B, PDIA3, NDUFS8, PRSS3, TMSB10, RNF213, MT-ATP6, INHBA, ANKRD12, ATP5PD, METTL9, PLVAP, STUB1, CAPNS1, GADD45A, LMCD1, PMAIP1, GCLM, PTHLH, PTMS, PPIA, MT-ND1, MCUR1, CHCHD10, CD46, TYMP, SERPINA1, TTC3, ANTKMT, MLEC, TM9SF3, RPS25, EGR1, HSPA8, COPRS, ZFAND5, RPL10A, EEF1A2, UBB, FOS, TMX4, TPI1, GNAS, PSME1, MTUS1, KDELR2, YWHAH, PDK4, NNMT, JUNB, TMEM45B, MUC13, RPL13, MRC1, RRAS2, PAPSS2, SRSF3, ANXA2, UCHL1, GTF3C6, BEX1, TOMM7, NDUFV2, RCAN3, ETFB, JAK1, ID3, ARPC5, NPTN, MAFG, MAPRE2, ALDH1A1, HMOX1, RPS6, ANKRD11, COX7C, TUBA1B, TMSB4X, FIS1, ODC1, LPP, RPSA, COA3, PDLIM1, ATP2B1, HNRNPF, MACF1, KTN1, MET, ATP5MC2, GDE1, YWHAZ, CST3, RAB14, EDF1, MCU, NEBL, LRRC59, AP2M1, CDV3, CD36, ATP5MG, KRT19, EIF3A, ATP5IF1, FAP, CANX, PTP4A2, RRAGD, TBC1D9, SLC7A2, ZFP36, AP2S1, CRELD2, ERO1B, MT1F, MAL2, PLOD2, LPGAT1, ESM1, PAK3, MBP, PPP1R14B, SUCO, VIM, FTL, HRAS, COMMD3, NDUFB2, SCARB2, SLC3A2, S100A6, CYC1, DBI, HNRNPD, UGDH, MYH9, HMGB3, KRT18, PITHD1, KCNMA1, DNPH1, AKIRIN1, RAB2A, DDX3X, GNG5, TUBB4B, CD55, ARFGAP3, ITGAV, FKBP2, SQOR, CDH1, KHDRBS1, RCN1, MAP1B, CSRP1, SH3BGRL3, MT-ND3, UCHL3, PNPLA8, UFM1, NLRP1, PEBP1, H3-3A, SELENOS, ATP5MJ, NHP2, TAGLN2, SNX9, STAT1, SERPINB1, CTSZ, LRRFIP1, EIF5, BTG1, SPINK1, XBP1, CDK6, PPP1R1A, HMGN2, ZNF292, DSG2, HABP4, ZFHX3, PDZD8, WARS1, CCDC47, H2AJ, DMKN, PEG10, DNAJC1, TMEM165, TPM4, COX8A, SCP2, DNAJC22, TSPAN3, MT2A, H1-10, ARHGAP5, EIF5A, GOLGA4, KMT2C, TCEA1, PAX6, SPC25, GNB1, PPM1G, PITPNA, ASPH, GNB2, RPS4X, AREG, CRH, ITM2B, ERGIC3, CALM2, RPL3, SQSTM1, ANXA10, CALY, PCSK2, LDHA, CD9, DEPP1, RTN4, MT1G, ABHD2, AOPEP, SNRPN, RGS17, MT1X, SCGN, SERP1, NEUROD1, CPE, GFPT1, CLDN4, SET, KRAS, FTH1, FLNB, BAG1, LMAN1, NDUFAF8, IARS1, MTCH1, CRYBA2, KCTD12, HIGD2A, LMNA, ACTG1, EIF1, YY1, IQGAP1, SDF4, MBNL2, DYRK1A, JUND, ARFGEF3, C12orf75, APOL6, DIRAS3, KRT10, IL6ST, PSMD8, HNRNPU, C1QBP, GSTO1, RPL27A, SPTSSB, RPL4, CAMK2N1, ROCK2, SRPRA, HOPX, FNDC3A, ACTB, IFI27L2, S100A10, SLC39A7, RHEB, MAP4K4, TMEM263, FAM50A, NAA38, MBNL1, AFF4, TSR3, PHPT1, CMPK1, TNFRSF12A, YBX1, TAF10, FAM174C, SSU72, ZBTB20, CREBRF, TGM2, IL13RA2, VGF, PRELID1, TPPP3, CEBPG, LMO7, MAP2, PTP4A3, SRPRB, PAWR, TRIP11, MAP9, KIF5B, CHGB, PLP2, ARF4, HPGD, UBL5, QDPR, BACE2, ECI1, COX7A2, CTSB, SMS, LOXL4, CIB1, COX6C, ARCN1, GNAI2, TUBB, HEBP2, FNIP2, GLS, IGFBP2, RAB21, SRSF4, SLC25A5, AQP3, DNAJB9, CLDN3, TXNRD1, PALLD, PLIN3, SH3GLB1, H1-2, GOLGB1, HNRNPAB, NFKBIA, H3-3B, ANXA5, SRSF9, S100A2, NUTF2, GNAI3, TRIB3, IGFBP7, FABP5, GSPT1, SMIM22, SPAG9, VCP, FXYD3, DYNLL1, PCBP1, TERF2IP, RHOC, KIDINS220, AKAP13, USP14, CD59, RPS19, RAB3B, ANGPT2, GLRX5, CFC1, LAMP1, ENG, PSME2, PRRC2C, BPNT2, CEBPB, GADD45G, DICER1, CD81, LAPTM4B, NENF, MAP2K2, ITGB1, SMARCA2, RAC1, NOP53, MTDH, BEX3, GADD45B, HNRNPA1, ACBD3, SLC30A8, ALCAM, ID4, IDS, TCF4, MT-ND5, SYT4, FLRT3, TUBA1C, SSBP4, RPS9, PAPPA2, PLAAT4, GCG, MYDGF, MT-ATP8, PARK7, CPEB4, SPTBN1, MYL12B, COPB2, MYL12A, PCNX4, TMEM236, SAT1, CD99, TP53I13, HSPE1, ROMO1, BRI3, EDIL3, COX14, PIM3, TMEM176B, LGALS1, PURA, VMP1, PAM, JUN, HSPA9, MPC2, SRRM2, MYADM, SEC31A, TMEM163, KRT8, TMEM176A, ID2, TMED7, TPGS1, PLAUR, UBE2M, SPPL2A, CLTB

Column: 125_2022_5718_MOESM2_ESM.xlsx-ESM_Table_5-ESM_Table_5_DEG_in_beta_cell_clusters
Caption: from each donor batch were used to assess islet quality by profiling expression of **1**  (XLSX 399 kb)
Genes (357): RPS27, MICOS13, RPSA, RPL9, SUMO2, EIF1, SLC25A3, TCEAL8, SRP9, UBE2D3, COX7A2L, RPL11, NDUFB9, S100A11, ATP6V1F, RPS4Y1, RPS12, H3-3A, SRP14, UQCC2, RPL31, HNRNPA1, ATP1B1, RPL18A, SSR4, HSBP1, SEC61B, NBDY, COX6A1, LSM7, POLR2J, RPS18, RPL39, GPX4, ALDH1A1, RPL3, MRPL57, RPL28, PLP2, POLR2K, GUK1, IGFBP5, RBX1, UBA52, COX5B, CYCS, RPL27A, COX7A2, PPIA, RPL19, RPL10A, CHGA, MT1X, HINT1, TUBB1, RPL4, SF3B5, H3-3B, ATP5IF1, RPL36AL, RPL24, TNFRSF12A, RPL26, UFC1, RPL7, ATP5MC1, RPS14, ST13, INS, DHRS2, RPS20, C12orf57, GSTO1, GADD45B, SLIRP, CLU, SNU13, TMED2, HERPUD1, PTMA, PPDPF, ATOX1, RPL22, LAMTOR1, RPS11, SNRPD1, UQCRQ, GTF2H5, ATP5ME, SUB1, CYSTM1, FKBP2, POLR2F, ZBED11, RPS27L, RPL36, DSTN, MRPS21, ATP5PF, TUBA1A, FAU, TPI1, YWHAH, NDUFS5, RPL10, COPS9, STMN2, TBCA, RPL5, BTF3, RPL15, RPL21, TUBA1B, COX4I1, PPP1R1A, RPS23, RPS17, CFL1, ATP5MC2, MIF, RPL37, RPS16, COX7B, COX6B1, COX7C, RPS24, HSPA5, RPS4X, RPS5, CHCHD2, WNT4, EIF3H, ARL2, NAP1L1, GPX3, TPD52, RPS25, GCLM, ATP5F1E, S100A6, COMMD6, UQCR10, FKBP11, B2M, FKBP1A, COX8A, RSL24D1, PSMB3, TMEM258, CALM2, UCHL1, AGPAT2, RPL34, UQCRB, ATP5PO, UBL5, NEFM, DEPP1, IER3, SCD, EIF3K, CIB1, BTG2, ELOC, SNRPG, EEF1D, PAX6, SOD1, RWDD1, MTUS1, ATP6V1G1, LSM3, EEF1B2, MICOS10, RPL13A, HSP90B1, PEMT, VKORC1, RPS8, RPS27A, NDUFA6, MRPS33, PRDX5, RPS6, PSMA1, NOP10, PSMA7, TFF3, FTL, PFDN5, PERP, RPS2, NDUFB8, NPY, SAT1, RPL14, BNIP3, ATP5MK, PPA1, MT1E, RPL23A, UXT, UGDH, IAPP, ATP5PD, RPS15, RPLP0, SNRPD2, NDUFB11, RBP4, ESD, EIF3E, C2CD4B, EEF1A1, RPS19, SKP1, COPE, SEC61G, RPS7, SNRPE, DBI, OAZ1, SF3B6, TOMM7, MDH2, TRMT112, COPZ1, SMDT1, SEM1, RPL35, HSPA1B, NDUFA1, SPP1, CHMP2A, BEX1, DNAJB1, DYNLRB1, EIF4A2, HSPA8, RPL38, PAPSS2, SDHC, RPL37A, HMOX1, RPS9, PHPT1, NPM1, NDUFAF3, NDUFB2, RPS13, TMSB4X, PCSK1, LAMTOR5, UBB, ACTB, RPL23, RHOA, DYNLT1, OST4, RACK1, RPS15A, RPS3A, CALM3, RPL30, SAP18, VGF, RPS28, ROMO1, COX14, LAMTOR4, ATP5MF, TMSB10, RPLP1, TMA7, RPL8, PSMB5, C2CD4A, SHISAL2B, ANAPC11, NDUFB4, PRG4, RPL35A, RPL29, FTH1, ATP5MC3, RPL18, S100A10, ERH, HSP90AB1, RPL12, RPS3, TTR, DYNLL1, RPL27, NDUFA11, BRK1, GAPDH, TPT1, MT2A, TXN, ELOB, WDR83OS, SERF2, ACTG1, RPS29, HSPB1, ATP5MG, TUBB, SELENOK, NDUFB1, NEDD8, RPLP2, POLR2L, UQCRH, RPL13, PPIB, CIRBP, COX17, LAMTOR2, SLC25A6, COX6C, MYL6, NDUFB7, RPL32, RPL22L1, ADCYAP1, RPS10, RPS21, RTRAF, BZW1, EDF1, SQSTM1, ALCAM, GDI2, POMP, CUTA, RAN, RPL41, GCG, CSTB, RABAC1, JUNB, ATP5MJ, ANAPC16, MORF4L1, PARK7, TSC22D1, NACA, VIM, RBP1, ARPC3, TXNRD1, RPL7A, HSPE1, UQCR11, KCNMA1, RPL6
